Paper: PMC4703421
Gene lists read by software from the paper's tables and supplementary files (Rummagene). Names were converted to human gene symbols, whatever the organism studied; row order is not kept.

Column: main.nxml--Gene
Caption: **Table 2**  Studies that agree/disagree with other studiesCTLA4TAGAPFCGR2AMMEL1-TNFRSF14TRAF1STAT4PADI47qCCR6TNFAIP3MTHFR
Genes (9): CCR6, CTLA4, FCGR2A, MTHFR, PADI4, STAT4, TAGAP, TNFAIP3, TRAF1
